Paper: PMC9032734
Gene lists read by software from the paper's tables and supplementary files (Rummagene). Names were converted to human gene symbols, whatever the organism studied; row order is not kept.

Column: life-12-00530.nxml--Gene
Caption: on an ABI Prism 7900 Sequence Detector. qRT-PCR was performed with specific primer pairs (**Table 2**)  The primers used in qRT-PCRTTYH1ReverseSNAILSLUGZEB1TWISTGAPDHActin
Genes (6): ZEB1, SNAI1, SNAI2, TWIST1, TTYH1, GAPDH
